Paper: PMC3962393
Gene lists read by software from the paper's tables and supplementary files (Rummagene). Names were converted to human gene symbols, whatever the organism studied; row order is not kept.

Column: pone.0092343.s004.doc-0-Unnamed_0
Caption: **Table S3**  Differences in gene expression between HCV patients with different grade of fibrosis. Real-time analysis (mean values± S.D) of genes are expressed as Ct and normalized with an housekeeping gene. Asterisks indicate significant difference between F0/F1 vs F2/F3 in HCV+ livers and PBMCs.(DOC)  Click here for additional data file
Genes (13): ACACB ADIPOQ BMP4 BMP7 CREB1 DIO2 LPL PRDM16 RETN SIRT3 SLC2A4 SREBF1 TWIST1
